Paper: PMC6314162
Gene lists read by software from the paper's tables and supplementary files (Rummagene). Names were converted to human gene symbols, whatever the organism studied; row order is not kept.

Column: supp_gr.241141.118_Supplemental_Table_S4.xlsx-S4A-gene; supp_gr.241141.118_Supplemental_Table_S5.xlsx-S5A-gene; supp_gr.241141.118_Supplemental_Table_S5.xlsx-S5C-gene; supp_gr.241141.118_Supplemental_Table_S3.xlsx-S3A-gene; supp_gr.241141.118_Supplemental_Table_S3.xlsx-S3D-gene; and 1 more
Caption: Supplemental Material
Genes (24): ASAP1, BBX, CASZ1, CYLD, DDX3X, EP300, FBXW7, FGFR3, H2AC8, IFNGR1, KMT2D, NFKBIA, NSD1, PIK3CA, PTEN, RB1, RBL1, RIPK4, SLTM, STAT1, TAF5, TGFBR2, TRAF3, ZNF750

Column: supp_gr.241141.118_Supplemental_Table_S1.xlsx-S1S-gene
Caption: Supplemental Material
Genes (141): ABLIM1, ACIN1, ADGRV1, AHNAK2, ANK3, ANKRD12, ANKRD26, ANKRD62, ARFGEF1, ASTN1, ASXL3, ATAD5, BIRC6, BNC2, BOD1L1, C6, CACNA1A, CASZ1, CCDC73, CECR2, CEP350, CERT1, COG1, COL24A1, CREBBP, CSMD3, CUL1, DCDC1, DDX27, DDX3X, DHX29, DLG1, DNAH17, DNAH8, DSP, DYNC1H1, DYNC2H1, E2F7, EHMT2, EPCAM, ERCC6, FANCA, FGFR3, FKBP15, FLG, FREM3, FSIP2, GABRA3, GATAD2B, HELZ, HERC1, HERC2, HMCN1, HRC, HSPG2, IFNGR1, IFT172, IREB2, ITGB6, KANSL1, KLHL12, KMT2C, KMT2D, LAMA3, LOXHD1, LTB4R2, MACF1, MAP1A, MAP3K11, MAST4, MCM4, MDC1, MPHOSPH8, MTAP, MTUS1, MUC16, MYO5A, NAV3, NBEA, NEK1, NSD1, NUP37, OR8S1, OTOF, PCDHGB2, PHIP, PIBF1, PIGR, PIK3CA, PKHD1L1, PLCB4, POLE, PPP1R12A, PTPN13, PTPRQ, PTX3, PUM1, RAPGEF3, RASGRF1, RBL1, RBL2, RBM25, RP1L1, RYR2, SAMSN1, SBNO1, SCN3A, SEC24C, SHOC1, SLC8A2, SOCS5, STAT2, SYNE2, TAS1R3, TESK1, TIAM2, TLK2, TMCC1, TOPORS, TPR, TRIP10, TRIP11, TSR3, TTC6, TTN, UBXN4, UTRN, VPS13C, VPS13D, VRTN, WIPF2, WIZ, ZFHX2, ZNF124, ZNF33A, ZNF354C, ZNF451, ZNF483, ZNF547, ZNF707, ZNF750

Column: supp_gr.241141.118_Supplemental_Table_S1.xlsx-S1U-gene
Caption: Supplemental Material
Genes (19): ATR, DOT1L, FAN1, HUWE1, MTOR, NIPBL, PARP1, PDS5A, PNKP, POLE, PRKDC, REV3L, SLX4, SMG1, TIMELESS, TRIP12, TRRAP, UBR5, USP47

Column: supp_gr.241141.118_Supplemental_Table_S1.xlsx-S1V-gene
Caption: Supplemental Material
Genes (58): ASF1A, ATR, BOD1L1, BRIP1, CDC5L, CNOT12, DHX9, DNA2, DOT1L, EP300, ERCC6, ERCC6L2, ESCO2, FAN1, FANCA, FANCM, HELQ, HERC2, HUWE1, INO80, INTS3, MDC1, MTOR, NCOA6, NIPBL, PARP1, PARP4, PARP9, PDS5A, PNKP, POLB, POLE, POLG, POLR2B, PRKDC, REV3L, RIF1, RNF111, SHPRH, SLX4, SMARCAL1, SMG1, SPIDR, SUPT16H, TEX15, TICRR, TIMELESS, TOPBP1, TP53BP1, TP73, TRIP12, TRRAP, UBR5, UPF1, USP28, USP47, WDR33, ZFYVE26

Column: supp_gr.241141.118_Supplemental_Table_S5.xlsx-S5B-gene; supp_gr.241141.118_Supplemental_Table_S5.xlsx-S5D-gene; supp_gr.241141.118_Supplemental_Table_S3.xlsx-S3C-gene; supp_gr.241141.118_Supplemental_Table_S3.xlsx-S3E-gene; supp_gr.241141.118_Supplemental_Table_S3.xlsx-S3F-Unnamed_0
Caption: Supplemental Material
Genes (25): AJUBA, CASP8, CDKN2A, CTCF, EIF2S2, EPHA2, FAT1, FBXW7, FOSL2, HLA-B, HRAS, KMT2D, NF2, NFE2L2, NOTCH1, NOTCH2, NSD1, PIK3CA, PODXL, PSIP1, RAC1, RASA1, SMAD4, TGFBR2, TP53

Column: supp_gr.241141.118_Supplemental_Table_S5.xlsx-S5K-census_gene
Caption: Supplemental Material
Genes (5): ABL2, BCL2, KAT6A, NFE2L2, SPEN

Column: supp_gr.241141.118_Supplemental_Table_S6.xlsx-S6A-gene
Caption: Supplemental Material
Genes (12): AJUBA, CASP8, CDKN2A, EPHA2, FAT1, FBXW7, HRAS, NOTCH1, NSD1, OR4C11, PIK3CA, TP53

Column: supp_gr.241141.118_Supplemental_Table_S6.xlsx-S6B-gene
Caption: Supplemental Material
Genes (5): CYLD, EP300, NSD1, PIK3CA, ZNF750

Column: supp_gr.241141.118_Supplemental_Table_S3.xlsx-S3B-gene1
Caption: Supplemental Material
Genes (10): ASAP1, CASZ1, DDX3X, EP300, FBXW7, FGFR3, NSD1, PIK3CA, RBL1, ZNF750

Column: supp_gr.241141.118_Supplemental_Table_S3.xlsx-S3B-gene2
Caption: Supplemental Material
Genes (15): ASAP1, BBX, CASZ1, DDX3X, FBXW7, FGFR3, IFNGR1, KMT2D, NSD1, PTEN, RBL1, RIPK4, STAT1, TGFBR2, TRAF3

Column: supp_gr.241141.118_Supplemental_Table_S3.xlsx-S3G-gene
Caption: Supplemental Material
Genes (20): AJUBA, CASP8, CTCF, EIF2S2, EPHA2, FAT1, FBXW7, FOSL2, HLA-B, HRAS, KMT2D, NFE2L2, NOTCH1, NOTCH2, NSD1, PIK3CA, RAC1, SMAD4, TGFBR2, TP53

Column: supp_gr.241141.118_Supplemental_Table_S3.xlsx-S3I-gene
Caption: Supplemental Material
Genes (14): ARID1A, CASP8, EP300, ERBB3, FBXW7, HLA-A, HLA-B, KRAS, MAPK1, NFE2L2, PIK3CA, PTEN, SHKBP1, TGFBR2
